Paper: PMC6566080
Gene lists read by software from the paper's tables and supplementary files (Rummagene). Names were converted to human gene symbols, whatever the organism studied; row order is not kept.

Column: etm-18-01-0105.nxml--Gene_symbol
Caption: genes were upregulated by at least 2.0-fold. Upregulated (>6 fold) DEGs are summarized in **Table III**  Upregulated DEGs in the female group (>6-fold)XISTFFAR3EGR2CHRM4CCL3L3CCL4NCRNA00238MXRA7H19TAF5LHEMK1ZSCAN2LIMK1CCL3XAGE5POU2F2PF4V1LOC285224CXCL10BTG2KIAA0408SOCS3ARPC5ECSCRMEOX2FLJ40606MYL9
Genes (23): FFAR3, EGR2, CCDC196, PF4V1, MEOX2, BTG2, POU2F2, TAF5L, CCL3, CXCL10, MXRA7, KIAA0408, CCL3L3, CHRM4, HEMK1, ZSCAN2, ARPC5, LIMK1, MYL9, ECSCR, XAGE5, SOCS3, CCL4
